Paper: PMC3152320 (part 1 of 2)
Gene lists read by software from the paper's tables and supplementary files (Rummagene). Names were converted to human gene symbols, whatever the organism studied; row order is not kept.

Column: supp_gkr028_Koeppel_Supplemental_Table_V.xls-Sheet1-ChIP_primers
Caption: Supplementary Data
Genes (23): MB, PADI3, GAPDH, PGF, PTX3, NEDD4L, METTL16, JUN, NDUFS2, TCEAL1, LAPTM5, FAS, DEDD, NFIB, DCP1B, CDK6, TMEM40, RNF43, URB1, APOD, SERPINE1, ITGB8, PERP

Column: supp_gkr028_Koeppel_Supplemental_Table_VI.xls-Regulated_genes_with_or_without-Unnamed_1
Caption: Supplementary Data
Genes (215): RHBDD1, FHL2, PTPA, ALPL, STC2, MYL9, NRDC, AKAP13, SSH1, NAV1, NCAM1, CDCA4, TPMT, UHRF1, MOB3B, ABCA13, PTTG1, WASF2, CD163L1, BLCAP, YAP1, SPRED2, AMOTL1, PLP2, TSPAN15, SLIT3, NCOR2, SLC22A5, NHSL3, NF2, DUSP7, CHSY1, CRYBG2, MAPKBP1, MFN2, BHLHE40, USP36, COL4A4, EPB41, ARPP19, IGF1R, PORCN, RREB1, CENATAC, PLCG2, FOXRED2, SHOC1, ILDR2, SORL1, ST3GAL4, HNRNPL, USP9X, AOAH, FAM161A, NHS, EMSY, CNTRL, ZNF462, PEAR1, PRICKLE3, ECH1, APRT, XRRA1, KIRREL1, RHD, SCHIP1, PPME1, PHACTR4, GPR132, MGRN1, ENDOD1, RNF19B, CIB2, KRR1, PC, SNX11, RAB31, PYGB, NDE1, ATP5MG, ABTB3, FHAD1, TENM2, RSF1, DYNLT3, GUCY1A2, POLR2E, LAPTM5, ERRFI1, NSD1, LRRC20, EBP, EIF4G3, SZRD1, NIBAN2, ACER2, FOXP1, ITGA2, CDT1, BRD4, CCT4, HECW2, SAE1, PALLD, RAB10, LBR, GMCL1, STX6, UBN1, RUVBL2, DCTN2, NXN, MVB12A, SHROOM4, ILK, GRK2, OAS2, ACYP2, MTG2, CD109, KMT2A, MACROH2A1, GLIS3, RARRES2, ATP2A2, CAPZB, BRMS1, CELSR1, SYNE2, ATG9A, IGFBP2, BCAT2, SHCBP1, DSTYK, EHD4, DHX57, C3orf52, EHD1, ZNF775, NT5DC3, SEMA5A, ANKS3, TMEM50A, LTBR, PLOD1, C11orf24, KANK4, BABAM2, CDH23, WARS1, BAX, TXNDC11, C2CD3, PRXL2A, AFAP1L2, FTL, KRT5, SH3PXD2A, GLIPR1, B3GALT6, DDIT3, MACF1, FOSL2, NECTIN1, RRM2, GADD45A, STPG1, IL6R, ENTPD6, RNF182, FTSJ1, NTM, KDM2A, DDB1, PRKCH, TRIP13, TKT, MAP3K14, TSPAN14, DGUOK, ARHGAP26, PSMA7, TBC1D16, GRHL3, KCNMA1, UTRN, ARHGEF12, SEPTIN9, PPP1R3C, SRXN1, IL4R, LPP, ANKRD13D, PRKAB2, TFEB, TMEM222, CDYL2, CEP68, GRAMD1B, DCPS, ALKBH8, MBD6, RIN1, CBR1, TTC7A, SYNJ1, SH3BP4, RAB1A, EPHB2, CD82, PTPRF, ZNF436, SUGCT, POLR2A, GYS1

Column: supp_gkr028_Koeppel_Supplemental_Table_VI.xls-Regulated_genes_with_or_without-Unnamed_2
Caption: Supplementary Data
Genes (162): KLF4, ADAMTS1, FTL, PTPRS, ARK2C, TNS3, NIPSNAP1, FADS2, SDF4, CD70, CD163L1, CFDP1, CCN4, TSPAN18, SEPTIN9, CEBPB, LAMA5, SVIL, DBNDD1, ELAVL2, ARHGAP26, ZBED8, TBC1D16, SLC26A11, MRPS23, TG, GALNT2, SYNJ2, LTBR, PLOD1, ZDHHC5, PEDS1-UBE2V1, NTM, PDIA5, NEGR1, NHSL3, SNCA, MAPK8, CDC42, PTTG1, LIMCH1, DCHS1, FHL2, NEDD4, ARHGAP22, ABTB3, UBAP1, MAP4K4, CHSY1, HMCN1, NUP210, NXN, MRPL33, TFEB, ANKRD28, SIPA1L1, PTPRF, BABAM2, ANKRD10, FHAD1, GLIPR1, WDR70, ITGB5, LRIG3, VAV3, TXN2, TBPL1, GPX4, PDE8A, NCKAP1, OXTR, ERCC1, OSBPL9, LBR, KIAA0319L, RIN2, RPN2, POLR1D, PRKAG2, PRKN, USP36, ANKS1B, TOM1L2, TENM2, ALCAM, FOSL2, MLF2, ERRFI1, METTL25, DROSHA, DRD2, FBLIM1, TRPS1, PDGFC, CD109, TANC1, LAMA3, BACH2, PSMG2, FMO5, GLIS3, GABRE, BAIAP2, PRKCH, SLIT3, EBF1, THRB, SLC2A12, ASAP1, PDLIM1, FOXP1, RIMS2, CACNA1C, CTTN, SHOC1, ANXA2, RPS14, CD86, CTIF, CLP1, FEN1, SUGCT, RNF213, IGFBP5, ERGIC1, FRMD4A, TSPAN15, C3orf52, SLC6A16, ABLIM1, AHCY, DYNLT2B, TIMP2, FTO, PDE3A, TMED10, COL27A1, NKAIN2, AJAP1, GPC1, CNKSR3, PALLD, UBC, MAP3K14, COLEC12, ACSBG1, PPARD, TAF15, NUP155, MFSD11, NDRG1, BORCS7, PLEKHA7, CCDC3, POLR1G, RBKS, YBX3, RNF175, HS3ST3A1, PEDS1, KANK4, PPP2R5C

Column: supp_gkr028_Koeppel_Supplemental_Table_VI.xls-Regulated_genes_with_or_without-Unnamed_3
Caption: Supplementary Data
Genes (1458): EDEM3, HIVEP2, PPP2R1B, ELL2, LEMD3, TOX3, TOGARAM1, ROBO2, PANX3, SSH2, LRRK2, CLTC, AK5, MYO1D, GOLPH3, HMGN1, DNAH10, CDK5RAP2, KCNN3, TBK1, CAPN1, CXADR, RIPOR3, NINJ1, AAK1, TCP11L1, WDR74, AHCYL2, ANK2, PCDH7, CABIN1, RERE, ENTPD7, REPS1, KCTD20, CBFB, EPHA3, DNAJB2, CIP2A, SLC12A4, CTNNB1, PPP2R1A, ZSWIM6, SYNPO2, FHOD3, XPO1, SPOUT1, SLC29A1, MYO3A, SOD1, LMO7, CDC25A, E2F3, DENND11, KIAA0753, SLC1A5, LCLAT1, SLC35A2, BCL7A, CPT1A, SP6, ZXDB, CCDC88C, CPE, ACAP2, PHF3, PCMT1, CERS6, ARF6, IARS1, TMEM123, SEMA3F, GPD2, HIPK2, CDON, AKT1, CFL1, GPC6, ARFGEF2, HNRNPLL, GTF3C2, MAGEC2, ATP11C, VAPB, MPRIP, TNIK, OTUD7B, MB, BANF1, RTN4, CBL, STK10, SLC35A3, GMEB1, KIAA0319, PTRHD1, PEG10, MIMS2, WNK1, RFX7, KLHL24, LPGAT1, ZC3HAV1, ZNF281, CRAT, INA, ALG10B, U2AF1, SPATA31H1, RABEP1, RAB38, BBX, ZNF543, WDTC1, TRUB2, FAF1, FAM111A, SHROOM3, DEK, NDUFV3, SLC5A6, KAT7, NT5E, HSPH1, SLC30A7, ADGRG1, AKT1S1, DAB2IP, XPOT, COLGALT2, PIP4K2C, RASSF2, ZNF106, DTNBP1, WDFY1, HSPA4, PDZD8, SOCS5, PPP6C, BMP8B, LZTS1, CNRIP1, RSPRY1, AKAP1, SBNO1, SIK2, SERINC2, RNH1, DVL3, SLC2A6, SMC1A, G3BP1, NEMP2, COX7A2L, ATF7IP, PSME4, CHML, RASA1, NID1, MRC2, FRS2, CSPG4, AACS, KIF11, BMP2K, ADRB1, PDLIM5, NRL, COPS3, NCOA7, MID1IP1, GATA2, OMA1, RUBCN, NDNF, UBASH3B, DYSF, SOST, PIK3R1, DOK6, GEMIN5, SIPA1L3, NUP153, B3GLCT, CD36, MFN1, ISM1, NUP205, HRNR, CARMIL1, MPV17, USP47, PKIG, KLHDC7A, SLC1A4, EXPH5, GRAMD2B, NF1, ANKRD49, NDUFS8, PACS1, MTSS1, FDX1, ZC3HAV1L, PRKDC, XYLT1, ADRA2C, B4GALT3, IVNS1ABP, PAG1, TMTC3, SYT12, FILIP1L, QNG1, H4C4, ADCY9, PIK3R4, KANK2, ZMYM1, TIPE3, MRPL49, TSR2, TYW3, PGF, ZNF845, USP4, MAPKAP1, ARL2, PUM1, TMC7, CNTD1, EPHA2, ZFR, CEMIP2, TTBK2, WAPL, UBR3, BAALC, THADA, TRIM62, SNX14, IGF2BP2, MEPE, SGMS1, PSTK, CLCN5, FOLR1, MAP1B, PSMG1, ZFYVE9, YTHDF2, ATXN1, PTDSS1, EP400, TGFBR1, C2CD2L, LETM1, FGD3, SPTBN1, SH2B1, NHEJ1, GCNT1, SATB1, SETX, USP16, PLCB3, TRIP12, F3, PTPN12, PPP3R1, PANX1, RHBDD2, SF3B6, LRP3, CEP85, RRP1B, METTL16, ARL4A, ANTXR2, MPC2, PPP4R3A, ANO5, NT5DC1, MOB1A, SPOCK3, ANKRD13C, DCP2, GOLIM4, ADAP1, HK1, MTDH, PLA2G15, ATP5F1A, EEA1, LUZP2, ROBO1, MTOR, ANTXR1, CHST3, CERK, SLC2A13, IFT172, SMURF1, MDFI, DHX37, DGKE, NOTCH2, SUV39H1, BICC1, ITGA6, PHRF1, OTUD5, RBM11, WRAP53, USP48, LRP12, ATP8B2, ZNF804A, PIK3CA, STK24, AKAP9, ID3, ARMH4, ZNF460, COL5A2, NFU1, SAC3D1, SYNE1, CEP78, CCN1, PPFIBP1, CHRM3, AMOTL2, POU2AF1, DEPDC1, NAV3, KIF1B, PMAIP1, TGFBR3, DOP1A, RHOBTB1, ABRACL, STK17B, SIRT3, ZZEF1, CDH11, SLC12A2, CTNS, AMBN, CDKN2C, PDCL, OBSL1, ATOH8, GRIA4, COQ4, COBLL1, AGGF1, WDR4, INPP1, SRGAP1, DOLK, PREPL, SLC27A2, LRSAM1, C3orf70, MAP7D2, TGFB1, ZNF654, BACC1, MDH1, MMADHC, CMTM6, JADE3, DPYSL2, SPECC1, MTHFD2, LRTOMT, ARCN1, GTF2A2, MAML2, HDAC5, FBXL18, KMT5B, TRPM1, DZANK1, CLPB, ATRAID, FAT3, ZBTB44, MEF2A, HRAS, RYBP, AFG2A, PHEX, PARD6G, SRP9, RGS16, NQO2, FBXO28, DUSP9, TMOD2, FAM162A, PICALM, INSR, SLC16A7, SIGMAR1, BAZ1B, INKA2, KICS2, SLC39A9, CSE1L, RCC1, PADI4, FYTTD1, SMAD2, ARL4D, TET1, PIDD1, FBXO32, MTUS1, NAIF1, CHID1, SIAE, ACER3, PPP1CA, PBX1, FAM117B, MYO9B, SCAMP3, B3GNT2, FAABTP, KIAA0040, LRRIQ3, SULF2, CNTN4, E2F2, PDK1, ASB3, FOXK1, DLX5, MMP16, ARB2A, PMVK, KRT80, DMXL2, SETD1B, SMAD6, BAD, CLOCK, MECR, C21orf91, SOS1, MED1, STX5, BIRC2, ENPP4, FRY, ZNF451, DST, H2BC21, LEMD2, RNF168, DLX2, CNPPD1, FBN2, KDM6A, ST6GALNAC2, AP1B1, HUNK, MDM2, AFF2, ZNF211, BRI3BP, ZBTB6, MSANTD4, CHST6, SLC46A1, EVA1A, RTN1, JAKMIP2, FLYWCH1, IFNAR2, CYLD, BMPR2, GSN, WDR82, REEP3, SLC49A4, MSX2, TEAD1, DNAAF10, MEGF6, RTL5, PSAT1, FERMT1, TRIM33, MYCBP2, BTG2, ARID1A, SNRNP40, URB1, ZFHX4, DOCK10, PRUNE2, CILK1, ADAM10, IFITM3, GPN2, TIMM17B, MORC2, MEGF9, PTPRZ1, LRP4, AGL, ELK4, ERBB2, AKAP7, AGO1, DMXL1, FURIN, FASN, DLX4, STON1-GTF2A1L, FRMD8, NUMA1, RXYLT1, ATL3, LAMTOR1, USP51, DEAF1, EIPR1, CCNI, GBE1, PDCD11, RP2, PKN2, INTS4, ABHD17B, ROCK2, SLC7A5, ABL1, MTMR2, SLC9A2, GALNT3, CCDC88A, NIPA1, AR, TMEM33, GNAQ, REEP1, CUL5, CCND3, TMEM14B, TENM1, TIGD2, SLC71A2, SACK1H, CD55, RABGEF1, AKAP11, FAM168A, MYH9, IER5, FUBP3, BIK, ZNF148, MSI2, ARHGAP20, FBXW2, IRS1, SLC60A2, PDS5B, FCHSD2, TBL1XR1, YEATS2, LBH, ZNF83, PM20D2, ZKSCAN1, ADGRD1, ARL6IP6, LRPAP1, GMNN, PPP4R3B, PRR11, ABLIM2, CEP170B, REV3L, RPA2, MORC3, SLC16A1, FXR1, ATP6V0A1, S100A10, DYRK1A, TRNAU1AP, TGFA, CNOT1, SGMS2, PLD2, ZC3H4, TMEM135, HNRNPUL1, MTMR12, KNL1, IPPK, SYTL5, DNMBP, MMS22L, ZNF638, MRE11, PNO1, CAPN12, LTBP1, CORT, HECTD1, PITPNM1, KLHL15, QPCT, SYK, DOK5, SYT11, PIGF, SLC48A1, PHLDB1, NHSL1, SLC27A3, MYLK, KRTCAP2, ANKHD1, ERH, PSMB6, RBM18, ZBTB7C, SLC35E1, YARS1, CC2D1B, PLS3, HELLS, SPPL2A, CREBBP, ZNF337, PTAFR, FBN1, PPM1L, CHST7, FNDC3B, RANBP3, ARAP1, CNOT6L, FAM120AOS, CAMK2D, NRAS, MYL1, FZD5, SNRPD3, RTN3, C17orf100, SND1, SLC26A2, SLC19A1, ARHGEF18, FRYL, MED31, ATG2B, AIFM2, PRRX2, FARSB, SOX6, NFATC3, PSMB7, HLTF, NIPAL3, PIKFYVE, EYA3, BLTP3A, MIGA1, SAP130, NCOA2, NCLN, DIAPH1, MGLL, GDPD5, TOR1B, PREB, SLC7A11, RAP2B, SLC25A22, SEPTIN4, TM7SF2, TATDN2, GFPT1, ZNF331, SLC8A3, MTMR1, ZKSCAN2, FPGT, LYPD1, SLITRK6, KANSL3, SLC27A4, IFITM5, UBR5, CAST, A2M, MGA, FECH, RNF38, SEPHS2, MSMO1, ARHGAP35, TNFSF4, PGBD1, USP34, ARFGAP3, UBXN1, TSGA10, SPTAN1, CPD, H2AX, LANCL3, POGLUT3, GRM8, SESN1, AGTPBP1, MCM8, DNAJC3, FUNDC1, RFLNA, SNRNP200, NAB2, CGAS, SEMA4F, ENO2, CYP2U1, DPYD, TSKU, RAB22A, IL10RB, GOLGB1, ENDOG, ZFPL1, DYNC2I2, CHD6, PTPDC1, RNASEL, AASDHPPT, NAV2, IPO11, SEC23B, LGALS8, PDE4A, GPN1, ZFP36L2, DLX6, TBC1D13, PRTG, TTC27, DYNC1LI1, NATD1, MGME1, SANBR, CASK, DHX8, ATM, WEE1, EIF2AK4, MIOS, SLX4, LDLRAD4, VPS54, HIF1A, ADD3, NMD3, CADM1, PRKCD, MAGI1, SIDT2, GPR107, DENND2C, CDH15, STT3A, SLC3A2, CDC50A, DDX31, HMGN4, BAHCC1, PTGER3, NUAK1, SF3A1, CSRNP3, ADAM15, SLC39A6, BICD2, BET1L, ANGPT1, MYO16, LMNA, ALMS1, ZNF417, RIF1, ASTN1, GPR39, TP73, GDA, SPA17, ZNF750, PDGFD, PQBP1, PBXIP1, DNAJB12, NIPAL4, STAT1, UBQLN1, BRWD1, ZC3H12C, ATF7, CNTNAP2, KDM6B, KMT2C, MATR3, TMEM223, KIAA0408, LZIC, DIP2B, FIBP, UCP3, ZNF117, HMGCL, PGPEP1, RNASEH1, USP28, TNRC6C, ATP6V1E2, KRT17, POFUT1, HEATR5B, CIZ1, GNG2, TJP2, RAB6A, HTT, BTN2A1, EPAS1, SH3RF1, LRPPRC, CRK, TRAPPC8, MAP2K4, ZNF407, PNPLA2, GNAI2, NHLRC2, NUP188, AHCTF1, ANKFY1, ATP6V1C1, H2BC11, PTPRU, FOXN2, DAG1, HIPK1, RASSF3, GMCL2, EI24, MT2A, PCDHGA11, GLG1, MACO1, CLCN4, PRKAA2, ARPC4, SLC35E3, DLX3, UBE2G1, UBR1, GSK3B, USP25, SGCB, GALNT14, SBF1, TMTC2, PTTG1IP, CLSPN, SCML2, EPS15, ELOVL5, SMG1, ACTMAP, KIDINS220, TUSC3, LDB2, CLASP1, RNPEP, ASB6, FOXO3, CDC42EP3, SARM1, PTBP2, CLSTN2, MYL4, DYNC1H1, STRN, NDUFAF3, LARP1, ZBTB3, TMEM47, ATP9A, LITAF, FUT4, AGBL5, GPR137, GTF3C5, UNC13B, TNK2, TENT5A, SPIN1, MED27, LEF1, DENND1A, LUZP1, CENPB, SREBF2, NRCAM, UBR4, RC3H2, MYLK3, LMO4, RAB11FIP5, RACGAP1, TAC3, ADCY7, TLE1, RABGAP1, ECT2, USP22, AMOT, ZW10, FOXO1, ANKRD44, GALNT11, ATP2B1, RFFL, RARB, SASH1, TMEM179B, RAD54L2, CPM, FSCN1, RNF11, CABP4, SLC38A3, PLAC8, SUPT7L, ZNF644, PNPT1, PLXNB2, ATP13A3, CCDC68, ST6GALNAC4, HECA, DENND2D, UBE4A, DYNC2H1, MYO5A, CBR3, ABCA12, SRBD1, CCDC198, STIM2, SPEN, NOMO2, EIF2B2, FAM20B, INKA1, MYO9A, PLXDC2, PHF2, PHGDH, MDN1, NMT1, HACD2, CC2D2A, ATP6V1A, PTDSS2, FXYD6, NMRAL1, DLC1, FNIP2, SUCO, ATP11A, TULP4, SLC35F2, STIL, GID8, MAP7D1, SPINDOC, PRDX6, XPR1, EPRS1, UBE2G2, NCOA1, CNIH3, STOX2, DDX10, TMCO1, PCBP1, ZNF639, MMP13, TAX1BP3, NUCKS1, UBXN2A, PRPF40A, ERBB4, MVK, OPN3, CENPO, SUSD6, DAB1, SAMD5, MAZ, VPS26C, KHDRBS1, FDFT1, TACC3, EIF4G1, GDF15, LRRC58, PDCD2L, JHY, MSH2, DPF2, MRS2, FBXW7, DNAJC8, ZBTB5, ORC1, MFF, PPM1B, IFITM2, DDI2, AKT2, MTHFR, MACROD1, SDC4, POLR2G, AFTPH, UQCC3, DTWD2, CYP1B1, SPR, PPP1R3B, RPA1, F2R, BZW1, NBEA, NDFIP2, IRAK3, GID4, SCIN, DCUN1D1, ANKRD11, RLF, PPP2R5E, NCAPG2, CDC14A, MAMDC2, CPNE5, LRRC8E, TBC1D7, PADI3, APAF1, GLMN, SLC9A1, PBRM1, FEZF2, ADCY3, SLC7A2, TOP2B, EVI5L, DCHS2, CARNMT1, MCUR1, FAT2, SYVN1, TENT4B, GNAI1, SH3BGRL3, PRKACA, KDM5A, AHR, COL6A1, VPS13A, UHMK1, VAV2, CERT1, UVRAG, PLD6, RIC8A, ASXL3, TSPAN7, ZMAT3, BFSP1, RGL1, ARPC3, SNX27, ID1, ANKRD12, HSPG2, ZNF136, LRRC8A, XRN1, MPC1, C14orf132, SMG6, MRPL22, C2orf68, NFAT5, NCOR1, HIGD1A, ANO1, EXOC6B, EXOSC2, MGAT4A, JUND, FUCA1, ATIC, ADGRF5, FMNL2, TANGO6, GJA1, CD47, CD302, SEC16A, TRIM35, CDH8, DOP1B, HERC1, AGO2, ZNF81, PREX1, DCLK2, PLEKHM2, SLC35F1, NOTCH1, PIK3R3, AGFG1, HAUS7, HYCC1, FAM120A, ETS1, MAML3, EIF1AD, RRM2B, ZMIZ1, YWHAE, TMEM192, CENPP, PPM1G, SDC3, EEIG1, EML4, WNK2, CACHD1, CLIC6, ATAD2B, CEBPZ, TNRC6B, PID1, MTMR6, PPP1R14B, GNS, TMT1A, MIB1, ITGA1, FLI1, ZNF385B, SLC8A1, PELI1, TRPA1, SLC25A25, COL12A1, PTPRR, MYO1B, MRAS, SLC37A1, TOPORS, CUL3, RALGPS1, ZNF17, CDK9, ESRRA, ZNF304, MRPL19, SLC25A28, NPAT, CHD1, YPEL2, WRNIP1, PHIP, SDC2, RNF214, CCDC15, PRKCE, NEURL1B, HS2ST1, ACTR2, ZDHHC18, CPEB3, PTGR1, SNTB2, IGFBP7, GPD1L, FTH1, U2SURP, IARS2, IRAG2, INO80D, PRKCI, MOCS2, COL11A1, OSBPL3, POGK, LHX6, MEF2C, KCND2, P2RX5, FEM1B, MINDY2, ANXA1, TSPAN33, HELZ, ZNF319, TOX, HYOU1, PTPN14, USP33, PDCD4, CLNS1A, ZNF770, BIRC6, CCNF, ZFHX3, SYNM, HDAC4, NAA38, ZNF79, LCOR, ZNF202, SENP5, MEX3B, WDR7, CRYBA2, ZNF674, RCAN2, CARD19, NUDT1, PAK1, ISG15, DENND5B, ITPR1, SLC71A1, SRPRA, XKR3, SLC39A10, MLH3, EHBP1, AGPAT3, TFF2, G3BP2, TRAF4, TXNDC17, STXBP1, EED, INPP5D, SRGAP2, NAB1, FAT1, NECTIN4, TPI1, PSMD13, AP2A2, GATAD2B, ELFN1, KERA, H2BC12, PNPO, RPS2, ZNF184, NEMP1, PGAP1, SMAD7, GEMIN4, SART1, ECE1, PXN, SLC66A1, FNDC4, DBT, TGFBR2, STK38L, SNX17, TAF12, LLPH, SULF1, RMI1, TWF2, CMTM4, ATG2A, TMED5, STEAP3, IFITM1, STOM, CDC27, BGN, DSCAM, LY6E, C9orf85, CYTH3, RBM14, SACS, IL21R, HSPA4L, NOL8, EPM2AIP1, TMEM40, SORT1, IFNAR1, HADHB, LOXL4, MAD1L1, INTS7, PTP4A1, GSE1, WNK3, NIN, KARS1, RCC2, BACE1, MEPCE, VPS53, PHC3, ZNF548, BSCL2, KIAA0586, ZHX3, GTF3C4, LSM3, LIMD1, WWP1, CEP164, KIF3C, CHKA, EGR2, DARS2, ZSCAN31, USP46, CDCA5, PDIK1L, HAGH, TANC2, ZNF134, PRDX5, ASH1L, ATP2A1, PHC2, TRIM44, MTMR3, PTCH1, H1-2, COL19A1, FKBP2, PCSK1, AFF1, BAMBI, SLC40A1, SUMO3, PSKH1, PDE4DIP, ZNF41, ASCC3, WNT1, CCT8, MEIS1, GLI2, FANCC, C11orf65, CAD, RBM4, ARRDC4, NXF1, COPE, THBS2, SNX19, CCP110, PIAS2, COMMD1, GOLGA1, CDKN1A, CELSR2, MED13L, PTPRB, ITSN2, RAPGEF1, NFIB, STK4, ADNP2, NDUFC2, DDN, TRIM8, RNF187, VWDE, ASXL2, H4C5, SERTAD2, CCDC28A, NEO1, KBTBD7, CBX5, DOLPP1, H2AC11, TP53I3, MBNL1, MTA3, TIMM22, ACTN1, COASY, SCAF4, WWC3, ANXA13, UNC5C, LRBA, PLS1, FAU, GPI, RFK, NEDD9, PAFAH1B2, FGFR3, PODXL, DSTN, RDX, ATP2A3, TIGD3, RHBDL2, RHOQ, NOL9, EFTUD2, GNPTAB, MOSPD1, PI15, UQCRH, CHST14, API5, RASSF5, PDGFB, SLC25A45, PPP1R9A

Column: supp_gkr028_Koeppel_Supplemental_Table_VI.xls-Regulated_genes_with_or_without-Unnamed_4
Caption: Supplementary Data
Genes (1277): CAV1, SLC25A17, CLTCL1, PTMA, WDR6, ITGA10, CUL1, DBI, KLF5, TBX18, PES1, EFR3A, CTHRC1, ZNF251, SCML1, DOCK7, MAT2B, BID, ACYP1, RNF146, TLCD4, NME1, ANP32A, FBXL7, EFNA4, S100A6, ATL1, BNC2, MYD88, ZNF827, SLC35B4, WDR5, NCOA5, HACD1, VPS37B, DAPL1, TMSB10, JAK1, AKNA, SNAP25, RNF220, PCDHGB6, NEDD4L, MICOS13, BCL3, ZSCAN23, NFKB1, PLAU, ATP5F1E, MAN2B1, VPS45, TMEM59, WDR19, SLC35B2, RPN1, OXR1, FHL1, VASH1, SKIDA1, KCNS3, PAPSS1, DDX42, PLEKHJ1, HIP1, BCO2, AAMP, CFAP263, RHEB, SLAMF7, NRN1, TLE5, EHD2, HHEX, CALD1, TMEM168, TMEM132A, CPT1B, ZNF580, PRDM2, ARL6IP5, CCDC47, ROR1, NTRK3, FUT8, PCLAF, RBMS3, WSB1, PRR5L, CCDC51, TMBIM4, SLC20A2, SLC37A3, LIPG, IRF2BP2, BMP4, SEC14L1, ABLIM3, SREBF1, COL6A1, MCAM, ARHGEF10L, ANO4, LTAP1, IL11, ATN1, EEF1G, DIPK1B, NUDT5, PLXNA4, PTN, NECAB3, AUP1, MLLT10, NDUFB1, WDR59, TTYH3, FARP1, EPHX1, LFNG, SPARC, AGTRAP, TK1, RDH11, NUDCD2, PCDHGA8, HHIP, P3H1, PSMB5, KIFC2, CA11, PPFIBP2, MRPS24, PABPC1, TNFRSF9, GPM6B, HYOU1, TGFB2, PCDHGC4, M6PR, TBC1D31, CYSTM1, TNNC1, SSPN, FGF13, ZNF529, TANK, MTA2, CAMSAP1, CMKLR2, METAP1, CDCA7, EPDR1, PLD5, SOCS2, MTBP, TMEM108, ZNRF1, B4GALT5, SRP72, RNF152, CDKN2B, PRH1, MANEAL, ACTG1, RNF217, NXPH3, OLFML2A, OXGR1, ANKH, HMGA1, STARD7, CACNA1H, PCDHGC3, RIMKLB, PDCD1LG2, IRF2BPL, KIF21A, CPA5, BDNF, PIK3CD, MYSM1, CCDC14, RPS12, FGFR2, SMPD3, GJA1, PCCB, CYYR1, MRPL51, HNRNPA1, PRICKLE2, LGR4, POP7, COL3A1, PIGQ, ZDHHC9, UFC1, RAI14, SRPX, KLF6, IQCC, FGGY, COA3, MRPL3, IP6K2, NME7, PCDHGA10, NTN4, ARL1, MAF, CLSTN1, ZNF618, RPL5, EXOSC5, CALM3, SUB1, MPP7, ECHDC1, ITGA3, C1QTNF2, SMS, ARHGAP28, SIPA1L2, PAPPA, EFEMP1, R3HDM4, SMURF2, SMIM15, ITGB3BP, PAPSS2, ZNF488, MND1, PNISR, CAMK1D, TAGLN2, VPS72, CARD6, ZMYND8, LAYN, APOLD1, NME1-NME2, NFATC2, SH3RF2, RAB6B, DIMT1, ELOVL6, SLC38A1, SCUBE1, ZNF655, DNAJA1, SERP1, RPS27, IKBKB, IGSF3, DPH7, TRIM4, CLIC4, LANCL1, GSC, AKAP6, AP1G2, RPS27L, NOP53, PKM, TPCN1, OPTN, TNFSF9, SYTL2, SH3KBP1, TXNDC9, PRPF38B, EIF3H, METTL3, PTOV1, TRIM37, DAP3, RPS29, FLRT1, ALPK2, LRP1B, ATP5F1A, LAMB1, TFPI, EEF1E1, MTRF1, TPST2, EPHA5, DSE, TIAM2, LHX4, PCDHGA3, PRIM2, TSPAN9, PCDHGA12, SLC38A12, MRPL13, RSU1, SLC18B1, RPGRIP1L, SERTAD4, PCDHGA6, PPIF, S1PR1, TRIP12, RPLP2, BTN3A3, SUGT1, RUNX2, DDX47, TMEM120B, MAMLD1, LSAMP, FRMPD4, UNC5D, PRKAA1, NREP, QKI, CYBC1, NUFIP1, HAUS1, ITGA11, ARF1, MELK, SRP19, FOXM1, DOCK3, PHLDB2, SPSB4, PIP4K2A, RPL32, THSD4, PCDHGA7, YIPF3, NUCB2, DUS3L, CHEK2, NT5C2, ENAH, PTPN9, NRP2, WIPI1, SERPINE2, UBE2N, PTK7, PCDHGA9, ZMYM2, PMEPA1, BNIP1, GPHN, COTL1, RPS4X, YBEY, TRMT13, AHI1, PABPC1L, COL9A2, RPL3, RNASEH2B, DUSP1, MYT1, WDR77, GAA, TMEM37, TGFBI, DKC1, CD9, ENPP2, CACNA1A, HS6ST2, EDA2R, NR5A2, ENOX1, FYN, UTP4, MRPS27, NLRC5, COPS2, PCMTD2, SHARPIN, WNT11, FRAS1, GDI2, SELENOH, TRIM6, MOXD1, RPP38, ANK1, SLC12A8, SIMC1, DNAJC17, CNMD, BCL11A, EIF3G, IQSEC1, HOMEZ, ME3, RAB2A, ACTB, LDAF1, RADX, DBN1, PLEKHG3, TLL2, CNTN1, SNAP23, DNAJB1, DOCK4, SOX9, PXDC1, EXOSC10, NLE1, LRRC59, EYA1, HIP1R, CCDC126, DCLK1, WARS2, PCDHGA2, SEMA3A, ZNF84, SGSH, THBS1, ATAD2, MRAP2, CAPN2, PLCE1, ZC3H7B, KIF5B, CSTB, SNTB1, POMT2, LMCD1, BTBD3, MRTFA, ZFP41, CSPP1, XBP1, TARS3, NUP54, NFATC1, KCNJ12, FUBP1, PIEZO2, PRELID3B, WNT2B, VWA8, SPIDR, CLCN6, METTL5, CACNG4, PGGHG, PLAGL1, COG6, EYA4, HPS3, DTX4, ARHGAP12, RPL8, TMEM131L, ZNF608, NASP, SPDL1, FIBIN, EXOG, RBPMS2, ZCCHC7, NFKBIA, FLNB, EML3, NHERF1, HEG1, CDH2, C17orf75, PCMTD1, TLR2, RPL27, MAPK8IP3, DYNC1I1, CSNK1A1, CAMTA1, TLE3, WFDC3, MXI1, EFNB2, NUTF2, CDV3, TOM1L1, PDE4B, DERL1, CYP2C8, SPATS2, LARGE1, TTC33, TNFSF10, LRP10, ATP5MF, MUC13, PELI2, TNFAIP8, SLC6A8, RNF115, ZMYM6, TAF1C, ZC3H15, FANCI, CEBPG, CRADD, DAPK1, AFF3, SRGAP3, TAF11, MRPS6, LRP6, SNRNP70, CPSF1, ST6GALNAC3, ABCA5, PIGC, POLR3G, KIAA1217, SLTM, CLMP, DMTF1, TIMP3, ARRDC3, ASIC1, PPM1D, TCF25, FIP1L1, TRIO, ADAM12, FRMD6, SSBP1, NT5C, AMPH, NID2, MBIP, NNMT, EVC, CBX4, DOCK6, MGST3, RAD51, TTC3, LAMA4, PNPLA3, RBBP4, SEC61G, RPL37, TNFRSF21, GANAB, PSAP, DHRS13, UBE2E3, PHF13, HSDL2, CHM, AKTIP, SYS1, MIX23, TLE2, SEC11A, PHF20L1, DUSP16, PIGU, EEPD1, PLEKHO2, RNF34, PTGER2, TRAK1, KIAA0232, CFAP251, PRORP, WWC2, ATP6V0E1, POLR1C, SORBS2, STK36, PKP4, TUG1, MOV10, CPSF7, SLC35G2, TRPM4, DNAJB6, DPYSL3, ANKRD27, CNOT6, PPIB, CCNJL, RNF139, ARSJ, SLC7A6, LRP2, SLN, UQCRC2, BMP6, ZC3H7A, ITGB1, GTF2E1, CBLN2, DENND3, PANK4, SSR4, SPATA6, GALNT17, NCK2, FAN1, MTX1, SLC39A11, R3HDM2, TEAD2, H2AZ1, NDUFA11, SUPT3H, PHKA2, PRRX1, WIF1, CCT6A, MAGOHB, SNX9, CAV2, LIF, CHMP4B, NADK2, MICU1, HDAC1, S100A3, CABLES1, CSRP2, CD63, TMEM109, FKBP15, METTL9, TCF7, PCBD1, MID1, DIPK1A, NCOA3, ZNF365, PALM2AKAP2, CPSF6, HMMR, DUSP3, LAPTM4B, SOBP, CIB1, MRPL12, IMMP2L, PXYLP1, PSMD1, SLC12A9, NMNAT1, USP6NL, FBL, CANT1, ADGRB2, UIMC1, PTH1R, ZBTB18, TMEM69, RAP1GDS1, ALX4, CAVIN1, CCDC146, GLCE, CYRIB, TRIM2, YIPF1, AGK, TM9SF4, UFSP2, PHC1, CSDE1, TBCD, MIPEP, RARS2, GDNF, TMEM165, EFHD2, IGFBP3, DBNDD2, NIPSNAP2, CD44, SEC31A, CDKN1B, NDUFS4, IFI16, IFRD1, PPIA, NDUFS5, STAT3, CLU, MED10, DENND2B, FOXP4, IMPA2, SH3BP5, KIAA1191, WDR20, MARCKSL1, WDR35, CPA4, TIAM1, LASP1, EMB, SLC4A7, BCR, ADCK1, CHKB, KIAA1549, RAD51C, MAPK9, CDC7, MTSS2, FANK1, KCNH1, HEATR6, CLIP4, OXCT1, CCNB1IP1, PLCB4, MRPS30, UQCC1, CRISPLD2, NEMF, HMGCS1, EGFLAM, MYC, EDIL3, NBEAL2, FAM171A1, EIF4A3, MEIOB, ITPK1, ASF1A, AKAP8L, PGD, SCFD2, SYNGR1, SNX22, NDUFAF6, EIF3E, LIPA, DLG1, CASZ1, NAT9, PLEKHA5, RRP15, TBL1X, NME2, ZNF404, TJP1, TRIM5, SDC1, C8orf76, TNFRSF1A, UBAC1, RPS21, ZHX2, S100A2, ANAPC5, SLC25A36, MBNL2, PLA2G4A, AMIGO2, EFNA1, JAZF1, PLXNB3, OSBPL6, HIBADH, CMSS1, HJURP, RASSF4, EXT1, MAP3K4, DIO2, SUCLG1, TMEM267, NEDD8, ASIC2, RAB11FIP4, SEMA3B, TRIM65, FAR1, TBC1D9B, AP1S2, TSEN54, COX6A1, BDKRB1, CCDC34, DNAH11, SLC1A3, GNAZ, PCDHGC5, TMEM167A, GFRA1, MKKS, AP1M2, SLC31A2, GPRC5A, PYROXD1, HSF1, KIF26A, RSAD1, KLC1, ADGRA2, RNF43, MFGE8, VPS36, TOP1MT, THBS3, RNPS1, OCIAD1, MACROH2A2, NDUFA12, NTAQ1, SRD5A1, GBP1, GGT7, TRMT10C, VAMP1, CLMN, IL27RA, XRN2, MTCL1, SGK1, NHP2, SYNPO, DALRD3, TSLIG1, BOD1, ABI1, ETFRF1, SNU13, IGFL3, YES1, PRKRIP1, EIF3L, KCNN4, IPO9, ARFGEF3, TFG, ZNF3, TLN2, ZNF26, TUBB6, SNX30, OGFOD3, BAG2, SRP14, FAM13C, IL7, SEMA3C, TBX15, RAC1, PTPRE, NGF, BZW2, HGSNAT, CYB561, CPLANE1, E2F5, HNRNPDL, GSTT1, POLR1E, NABP1, TFDP1, ELF1, CDH24, RCAN1, MYO5B, RPS6, CISH, SERINC5, SRRT, COL10A1, TBC1D4, MAGEF1, SPTLC2, NAP1L1, HNRNPAB, ROM1, VANGL1, HEXB, GALNT15, SMYD3, NMT2, WDR37, ZNF25, RNF157, HNRNPH3, TTC1, ABHD2, PNN, WDR27, FERRY3, UGP2, MXRA7, KLF12, SERPINE1, PPP1R15A, VEZT, RFTN1, SLCO5A1, PDIA4, KLHL5, SCUBE3, SUMO2, INTS6L, RMND1, SMG9, COL5A1, SOCS6, CDC37, F2RL1, POLR2F, HGS, SRRD, PSMA3, LRRFIP1, HOMER3, E2F1, COMMD9, CHD3, YY1AP1, COL14A1, CYC1, NDST1, MTX2, LUM, SPACA6, PPP2R3A, SDR39U1, HNRNPK, TRMT61B, CD58, TAF3, CSF1, ABHD6, SPANXC, ERP29, MCU, GSDME, SUSD4, MMP2, TOX2, ZACN, ALDH7A1, PCNA, GRID1, APP, NTPCR, PAPPA2, SIRAL2, HAS2, CTNNA1, ATP2B4, JARID2, KLF3, TMED9, IMMT, AXIN2, ELMOD1, PRPSAP1, LPAR2, PTGFRN, TMEFF1, HFM1, DNAJC15, CLDN12, RNF145, JPT1, PDE4D, PDLIM7, BASP1, RPS20, PPFIA3, TMEM230, EYA2, NEBL, MICAL1, PRDX1, COMT, LRRFIP2, ABI3, RPS8, RIC1, R3HCC1L, MN1, NRXN3, ARHGAP5, MME, CSNK1D, AKAP12, MRPS28, MORF4L1, PDCD6, LGTN, TYW2, LAMC1, TPM1, RPL36, FAM124B, MYOF, TAGLN, SLC39A14, UAP1, GNAS, MB21D2, SSBP2, PTPRD, USP3, LHFPL2, CRTC3, ANAPC10, SMARCA1, JUN, TCF3, NRG1, CITED2, BAIAP2L1, HTR1D, NRP1, CREB5, PTPRM, GTF2F2, MYO1E, TIGD1, REV1, TAF2, H3-3B, EIF5, TMEM181, NRBP2, DEUP1, MYOCD, AGPS, EXOC7, ANO2, RECQL, ABCC3, PEBP1, ZNF585A, BMPR1B, EIF2A, SLC25A13, METRNL, ADAM19, DYNLL1, ZMYM5, CCDC40, EIF2B1, GBP2, FN1, SUMF1, DYNLT1, NDUFA6, TEPSIN, ALDH1A3, NETO2, LEPR, BUD31, DPH5, CTNND2, ZNF384, DGKD, EPB41L2, TBC1D19, SEC14L2, WIPF1, C1QTNF1, TMEM237, NEXN, PLEKHA6, TEX10, B3GNT5, SEC61A2, RCN1, EIF1, LIMA1, KIF3B, CLK2, MVP, GTF2B, BABAM1, FLOT2, SUMF2, MCM3AP, FSTL1, FBXW8, PDXK, CADPS2, ATP5PB, TGFBRAP1, SLC5A3, CNTN6, VIM, IBSP, CCDC9B, FOXJ1, ADK, FNDC1, TSHZ1, RGMA, KCMF1, MET, MMS19, CNNM4, CUL4A, ZBTB1, ECPAS, PAICS, EPS8, AXL, PLOD3, CEP162, PROCR, RPS6KC1, POLI, SH3BP2, EVL, RPL36AL, IGBP1, BUB1B, CDK5R1, SGSM3, SEMA6A, SCAMP1, RAB11A, GNB1, CCDC102B, EVI2A, S100A4, CUBN, TEX2, IDI1, SEPTIN5, STYK1, RBP4, DNAJC11, CHRM2, BCAR3, ZFP37, ALG14, DEPDC5, BRIP1, ST8SIA6, SRPK1, NCALD, ADA, S100A11, AMD1, RXRA, TGM3, PTPRJ, MAP3K20, SSB, PRKD1, DHRS3, RAB40C, UBL3, ALG13, ISOC2, ENPP1, APPBP2, SEC16B, PTPRN, ZNF22, TOP1, RUNX3, PALMD, TARS1, PABPC4, ENC1, GHR, METTL17, MGAT1, ERI3, CDR2, ADGRA3, FNBP1, MTNAP1, TNFRSF19, POMGNT1, ITGB8, C10orf71, CPNE1, CREB3L1, LRRC17, CHCHD2, SCN5A, HYAL4, NSG1, BMERB1, GADD45G, ING4, MAPKAPK3, ITGA5, DHX40, SFI1, COL26A1, SAFB, ARL4C, ZNF195, PTPN3, C6orf118, ZNF420, COL22A1, CYP4X1, PTBP3, PCDHGB4, HBEGF, CEACAM1, ECI2, IDH1, FNTA, CLK1, EIF3A, MYO6, TXNDC5, HDLBP, GMPR2, KLHDC2, HS3ST3B1, OCRL, NPHP4, NAGA, UBE2H, NRIP1, OLFML2B, FOXS1, LACTB, SAR1B, MAGI2, TNN, ETFA, CASP8, DYNC1LI2, PTK2, CRCP, ACKR3, SIRPA, AGTR1, B3GAT3, OSBPL1A, UBE2T, EDN2, SGCE, TPM4, CPNE4, CHRM4, TIMM17A, NEFH, ERAP1, CCDC28B, HHAT, EXTL2, TMEM94, RPL39, VANGL2, GRB2, ZNF438, ZNF532, EFHC1, TRAPPC3, PIGT, HS3ST5, SUCLG2, LSM14A, PCDHGB5, SLC25A3, IPO7, NANS, ACIN1, EEIG2, SLC25A21

Column: supp_gkr028_Koeppel_Supplemental_Table_VI.xls-Regulated_genes_with_or_without-Unnamed_5
Caption: Supplementary Data
Genes (336): SLC1A4, KICS2, KMT2A, ZNF436, MGRN1, PACS1, TMEM222, HIPK2, FBXO32, SEMA5A, CENPB, LMO3, SPEN, PLP2, FAM168A, YAP1, MACF1, IL4R, CCT4, PYGB, ERC1, PAX7, ZMIZ1, FHOD3, CHD6, CWC15, ARPP19, TNIK, SYNJ1, CTTNBP2NL, PAG1, KIF3C, TMOD3, TMEM14B, ECE1, PADI3, SYNE2, NRDC, SNCAIP, PTPA, ATP11B, SIK1, NCAM1, GPN2, FNIP2, HDAC5, ANKZF1, GNAI2, ZBTB4, MPZL1, IGF2BP2, ARID5B, FEM1B, ATG9A, RPS6KA4, CAMK2D, LAMTOR1, CPEB2, ZBTB16, YPEL2, PSMA7, UVRAG, BRMS1, HELB, IGFBP7, MDH1, SLC44A5, ENDOD1, VAV2, NECTIN1, CUL5, WSB2, DNMBP, THAP8, POLR2A, ESRRA, RNF168, RNF11, IRS1, HOMER2, GRK2, RAB14, SMURF1, AFAP1L2, GPNMB, NMRAL1, PBX3, XPO4, LRRC20, ZYG11B, EPHB2, YOD1, TMEM50A, NDE1, DYNLT3, RIPOR3, PLCL1, PAPOLG, IL6R, TKT, CMTM4, MXD1, FURIN, ABR, EMSY, TRPM6, FTSJ1, RAB10, LZTS2, C1orf21, ITPR1, ITCH, PREX1, KLF13, LTBP1, SH3BP4, UQCRHL, CRIPT, CBR1, SZRD1, NUP153, SCHIP1, RERE, HECW2, PATJ, MVB12B, PNO1, PLEKHM3, BACH1, H2BC13, UNC5B, TMX1, DCTN2, PRKCI, STK17A, ACYP2, LPP, CCN1, RNF19B, PKIA, FSCN1, CLN8, ILDR2, GRHL3, SMAD3, SHROOM4, PDCD11, ACOT11, CTCF, CLSTN2, KAT2B, HAPSTR1, SF3A1, EPB41, EIF4G3, LARP4, ARHGEF12, FMNL2, ACAT1, MFN2, ROR2, PAK2, PC, IFNGR2, NAB2, SH3PXD2A, KRR1, ZFAND2B, TPMT, EFR3B, MARF1, XRRA1, GNG12, RAB3B, TCP11L1, IKZF3, EBP, FOXO1, LSM14B, C2CD3, INSC, ATRN, GADD45A, RAI1, DHX57, WASF2, YTHDF3, PTPN14, PLCG2, KDM4B, ACER2, STX6, MCC, ADAM22, PCDH9, APOBEC3B, SNN, KIRREL1, AMOTL1, ZEB2, SEPTIN11, GAB1, SLC17A5, DCPS, GRAMD1B, TSPAN33, ETS1, RNF19A, CAPZB, HERC1, PORCN, DNAJB12, PBX1, BRD4, ITGA1, MTUS1, HNRNPL, ITGA2, PI4K2A, RSF1, PRDX5, RO60, BRINP2, STT3B, VDAC2, MOB4, MAP4K3, DNAAF10, DENND4A, RAB1A, ALPL, GAREM1, ZNF329, H6PD, ZFP91, ST3GAL4, CDC42BPA, SPIRE1, LDLRAD4, ATIC, BPTF, ATL3, CEP76, RHBDD1, LRTOMT, VMP1, ATP5MG, WARS1, RNF144B, TTC7A, SATB2, ATXN1, FOXN3, MCFD2, NFIL3, CCDC9, DLG5, UBN2, GPR137, NAV1, BCAS4, GPR132, SSH1, JAKMIP2, SPRED2, MACROH2A1, DDB1, UHMK1, UTRN, RCC1, DUSP11, NOS1AP, HECW1, RTN3, PRPSAP2, USP9X, LPGAT1, ANKRD13D, PHACTR4, PPM1L, ATOSA, LIPC, PDCD4, CHN2, CARMIL1, KCNMA1, H3C10, EHD1, PPME1, SUPT7L, ITGB2, SBF2, GLI2, MAPKBP1, KDM2A, LRP1, PPP3R1, PRKCE, FOXRED2, ALKBH8, PLXNA1, ABCB6, EXOC6B, NIBAN2, SORL1, CDKN1A, IGF1R, FIGNL1, H2AC13, RTN4RL1, SNRNP27, BAD, CLIP1, PCDH7, OAT, DGUOK, TOMM40, ASH1L, ANTXR1, CNTRL, PLEKHG1, VPS53, ITPR2, SMYD4, GTF3C1, GMCL1, XRN1, MBD6, PLCB3, SPAG1, TXNDC11, SPTBN1, UBXN7, EHD3, C11orf24, ATP2A2
